Paper: PMC13694969
Source: Rummagene, which extracts columns of genes from supplementary tables. Genes are given as human symbols even where the study used another organism, and not in the table's order.

Column: mmc1.pdf-14-Gene; mmc4.pdf-35-Gene
Genes (46): CDKN2A EMSY CSF1R CDKN1B ATM CD274 C1S APC ATR CCND2 CRKL AR CCND1 AURKB BRCA1 AKT1 CDKN1A CCNE1 CDK8 C1QA CDK13 CDK4 AKT2 ALK BRD3 CDKN2B AKT3 CDK6 BRD4 AXL CDH1 BRAF ABL2 CBL BRD2 BAP1 CTNNB1 CCND3 CHEK1 AURKA ARAF BTK ABL1 CHEK2 BRCA2 BCL2

Column: mmc1.pdf-15-DDR1; mmc4.pdf-36-DDR1
Genes (47): ERBB3 EPHA2 FCGR2B ESR1 GATA3 FBXW7 FLCN EGFR JAK3 EPHA5 HDAC4 FLT1 GNA11 FCGR2A ERCC1 HDAC1 FOXA1 HGF DDR2 FGFR4 ERG KDR EPHA3 IRS2 FGFR1 FAT1 IDH2 FLT3 JAK2 GNAQ HRAS JAK1 FLT4 ERBB2 FGFR3 DNMT3A GNAS FCGR3A INPP4B EZH2 FOXL2 GAB2 ERBB4 FGFR2 IGF1R IDH1 IL7R

Column: mmc1.pdf-16-KIT; mmc4.pdf-37-KIT
Genes (47): MSH2 PDGFRA MTOR MAPK3 MITF PDGFRB PTCH1 PTEN PTPN11 MET NF1 PRKAA1 MYC MSH3 PMS2 NOTCH2 MDM2 PSMB5 MLH3 MLH1 NOTCH4 MAP2K1 PALB2 MSH6 NTRK1 NOTCH1 PIK3R2 MPL MYD88 MCL1 MAPK1 PIK3CB PMS1 MS4A1 PDK1 MDM4 MAP2K2 PTCH2 NOTCH3 PIK3R1 PIK3CA PSMB1 NRAS MED12 KRAS NTRK3 NF2

Column: mmc1.pdf-17-RAF1; mmc4.pdf-38-RAF1
Genes (47): FAM135B RICTOR SMO VHL VPS13A RPS6KB1 HCN1 TSC1 RHOA SCN7A STK11 XRCC1 U2AF1 SMARCB1 RET STAT1 IL1RAPL1 SLC6A5 SNTG1 TPTE SYK KEAP1 VEGFA TP53 TSC2 RARA TMPRSS2 DPP10 TOP1 XPO1 STAT3 EYA4 ROCK1 BRINP3 RHEB KMT2C REG1B AKR1B10 SRC RB1 ROS1 CSMD3 RNF43 CTNNA2 SMARCA4 NFE2L2 THSD7A

Column: mmc1.pdf-18-CACNA1E; mmc4.pdf-39-CACNA1E
Genes (47): MDGA2 CNTNAP5 OR4A15 SPTA1 COL25A1 CD5L OCA2 MYH2 PDE4DIP TNN EIF3E UNC5D PSG2 ITM2A MRPL1 NRXN1 LRRC7 SLC5A1 SORCS3 TNR COASY CNTN5 COL19A1 OR5L2 POTEG GALNT13 F9 OR6F1 KRTAP5-5 OR2T4 LRP1B ADAMTS20 CDH18 PSG5 RYR2 SLC4A10 OR4C6 GFRAL POM121L12 TBX15 BTRC DHX9 NLRP4 GKN2 SLC26A3 PYHIN1 PDE1C

Column: mmc1.pdf-19-GUCY1A3; mmc4.pdf-40-GUCY1A3
Genes (44): NAV3 PRSS1 NBPF10 EXOC5 TIMD4 SI CBFB FBN2 SLC8A1 TAF1B PTCD3 TRIML1 ADAMTS16 SAGE1 NTM KLHL1 TRIM58 OBP2A CSMD1 RUNX1 ADAMTS12 ASTN1 INHBA PTPRD CNGB3 POLR3B GRIA3 EPB41L4B NRXN2 ANKRD30A ATP10B CNOT4 COL5A2 LRRC2 LTBP1 AK5 C9orf43 TMEM132D ACTL6B ACER2 POLDIP2 AMOT TRPC5 TBP

Column: mmc1.pdf-20-SH3PXD2A; mmc4.pdf-41-SH3PXD2A
Genes (47): HAAO CD9 MEFV ADGRL3 BAX LMBR1L WASL MAPRE3 TNFAIP6 CLEC16A ELL3 LILRB3 UMOD TSLIG1 ZDHHC11 NWD1 USP12 COPA ENTPD6 UCK2 CD99 CEACAM20 FDCSP APLP2 KIR2DL3 TBX3 PRKAG3 ANKRD36B SGIP1 IFT172 GMDS SF3B1 MAP4K1 TNNT1 DLST ST18 FRG1 PPA1 MGAM RBMX PIWIL1 SEC14L4 COL16A1 TEX35 DPP4 C19orf38 LRP2

Column: mmc1.pdf-21-DKC1; mmc4.pdf-42-DKC1
Genes (47): NCOR1 PRKDC FAM3A SYCP2L NBPF1 MICALL1 TNFSF4 HAUS6 DDB1 CSPP1 COL1A1 CDH24 KLHL14 CPA1 RYR3 CAMKK1 BRWD3 THOC1 ABCA8 EPB41L2 DMXL1 BCAS2 ADAMTS19 PAGE1 CACNA1D FNDC4 METTL5 MICU3 TMC2 COL5A1 PDRG1 FOLH1 TNS3 LILRB4 NUDCD2 PGAP1 PREX2 HACD3 WLS RPL22 VEZF1 VILL SPAG16 CTSF TMX3 COL6A6 ELP1

Column: mmc1.pdf-22-FATE1; mmc4.pdf-43-FATE1
Genes (46): FRMD4A TRUB1 DOCK3 ASH2L TMEM87A SLC38A4 CCT3 EXOC4 CTCF SIK3 KDM6A EXOC6 TRIP11 POLRMT ATP6V0A2 PIP5K1C TIMP3 DZANK1 TUBGCP5 MAP2 CASQ2 EIF3I NLRC3 AP1B1 MYBPC2 NOS2 ARHGEF1 CRTAP MAEL KASH5 LMAN1L NOS1 QRICH2 SF1 SCN10A GOLM2 SSBP3 ATP8B2 MORN1 ARHGEF7 CDK18 SETD1B TGDS ZNF563 TRMT112 PSMC6

Column: mmc1.pdf-23-RBM6; mmc4.pdf-44-RBM6
Genes (47): CHI3L1 EPHB1 MYH8 CAPRIN1 HDAC6 NACAD EXOC7 BCAS1 CSN3 MYH4 VSIG4 PIP4K2C LARP1 L3MBTL1 RAC2 PTPN13 ITLN2 WDR44 SSH2 MAPKAPK3 TBL1X IL11RA SGPL1 SLC35B4 CYTH4 ASXL2 PQBP1 TMEM247 RFX3 DNAJC11 GUCY2C CD300LF SLCO5A1 XPO5 FRMPD2 GABRD TUBGCP4 CHD6 PDCD6 GLYR1 KCNQ2 FAM114A2 SYNE1 TBC1D3 NARF PDE2A GINS4

Column: mmc1.pdf-24-GPATCH2; mmc4.pdf-45-GPATCH2
Genes (47): UNC13D RNF215 ANKRD13D REC8 HAP1 TBX22 STK11IP GALNT14 POLR3GL RPL36A ZC3H7B KIF1B SUPT5H GAB3 CNTN4 ALDH2 ULK3 ZNF414 CACNA1A BBS9 PLCB4 STAT4 KLK1 ALDH1A3 RAB6A GOLGA4 CHD4 PLOD3 CATSPER2 CBX4 SDK2 ATP2C1 TBC1D5 TMEM131L WDR72 FLT3LG EIF4H CLINT1 FAM177B AP1G2 TCF4 NOP2 PARP4 LRP4 KIR3DL3 MROH2B DNTTIP1

Column: mmc1.pdf-25-MRPS18B; mmc4.pdf-46-MRPS18B
Genes (46): CTIF COL4A6 ELAVL3 CDK19 RERE ETNK2 FNIP2 MUC5B TCP11 ITPKB ANK2 PRRX1 COL5A3 OBP2B TEK DGKK ARHGAP45 SLC17A6 GPS2 MORC1 PKHD1 PACS2 CLCN7 EFCAB6 RAPGEF2 FSHR PLEC SGCZ MED23 SPOUT1 ADAM33 MYLK2 TPH2 IL13RA2 SLC25A1 PAEP H3C2 TBC1D21 SERPINA7 EIF4ENIF1 HPS4 TARBP1 PKD1L2 RPS5 ACSL1 NAT10

Column: mmc1.pdf-26-DHDDS; mmc4.pdf-47-DHDDS
Genes (47): SULT1A4 RPTOR THEM5 PSTPIP1 HECTD4 IGSF9 FASTK INPP5J AKR1C1 BMAL1 ITIH1 ATXN2 CYP4A11 WAS ZC3H13 LIPN PPFIBP2 WDTC1 PLCZ1 ZAP70 NOL4L DDX24 EPS8L3 ADGRG5 FSD2 TIGAR MTM1 IKBKE TAF6 KCNAB2 ZSWIM8 BTNL3 GAD2 MTA2 HECW1 CDK11A PPP1R17 DMD AQP12A SLC38A5 MYL5 DRC11 KIFC1 FRG2B SH2D3A TRIM33 ZFR

Column: mmc1.pdf-27-MYL6; mmc4.pdf-48-MYL6
Genes (46): CYRIA CCDC159 ATXN7L2 PHACTR3 TMTC4 SF3B3 CISD3 PI4KB TFDP1 LGALS13 ITGA9 TMEM145 ANKRD27 U2AF2 TYK2 ATP10D THBS2 SLC35B2 IL27RA TMED8 HPS3 LCT EEF1A1 CASP8AP2 COP1 UGT8 THSD7B SPPL3 USP48 RCC1 PPDPF TTN PTBP3 IBSP SUPT6H DOT1L CGN CNTNAP3B COL9A1 PEX6 DEPDC4 UNC13A SPART SAG PCNT HOMER2

Column: mmc1.pdf-28-NCF2; mmc4.pdf-49-NCF2
Genes (46): NIPBL FAM13C SLC25A30 ZNF705B NUP210 CNKSR2 BSG FRMPD4 AGMAT CDH26 ARFRP1 LARGE2 COL6A5 SIDT2 CYP2A13 CYRIB ARHGAP40 ITGA8 P4HB ANO2 ACP3 ACSM5 PLAC8 KRT2 LRRD1 EFNA5 EIF2B5 NXF1 SPPL2A ZNF705G DYSF MAST1 GPAT2 MSI1 ABCC8 NCKAP1 TESC TLL1 TMEM94 DRGX TPCN1 ADGRD2 LPCAT4 ACSS3 MYCBP2 LUZP4

Column: mmc1.pdf-29-ZMYM4; mmc4.pdf-50-ZMYM4
Genes (47): ALG5 ZNF614 SIM2 C1orf35 ALX4 VAV1 KIF26B APAF1 ENPP2 AHCTF1 TRIO ANKRD30B CHD3 SMTN POLE HECW2 KRT9 ADAMTS5 NELL1 PRKCD POLR2J TCF20 GIGYF1 RUNDC3A ZNF350 TGM2 UBE2Q1 DUOX1 SIM1 MAN2A1 DNAH5 NT5C3B SPINT1 TSKS CCDC17 TYRP1 UCHL3 FMNL3 CRYBG3 MTTP COL14A1 CARMIL3 CEMIP SPRED1 ST6GALNAC1 SLC30A5 ARFGAP1

Column: mmc1.pdf-30-LRSAM1; mmc4.pdf-51-LRSAM1
Genes (46): SCN9A WDR62 GIPR PREB NMI RALBP1 MYO3A DNAH9 CADM2 FIRRM PDIA5 TGM5 MTR MID1 TMEM120B CATIP HYDIN HMCN1 CRACDL APPL2 F8 MBTPS2 PPIL2 CNOT3 BLOC1S1 PDILT OBI1 HSPD1 PTPRM SLC17A8 RPS6KA1 SAFB2 ZNF687 PTGES3L-AARSD1 SPATA13 COL4A5 TTF2 SLC43A1 WWP2 ATP12A PKLR FUNDC1 ABCA10 ARHGAP35 MYH9 SHISA4

Column: mmc1.pdf-31-TBC1D1; mmc4.pdf-52-TBC1D1
Genes (46): ADGRD1 AGTPBP1 PCNX2 SYNJ2 USP45 ZNF143 DOCK11 HLA-DRB5 LRRC72 ZFC3H1 ITFG2 SLC4A4 SELP HLA-DRB1 KTN1 ADAMTSL1 PRUNE1 WSCD2 XPO4 CD1E LRBA PABPC4 METTL14 OTOGL OVCH1 CPSF6 EFCAB7 ABCB7 FAM86B1 FANCC FLNC DNAJC9 KIAA1191 ZNF804B AGO2 TSPAN12 GLB1L3 PCK2 SEMA6A LSMEM1 CNTN1 SYNE2 ZNF385A TMEM80 STAT6 SLC45A1

Column: mmc1.pdf-32-BRF1; mmc4.pdf-53-BRF1
Genes (47): LUC7L2 PSIP1 SF3B6 KIF13A HNF4A CECR2 LRRFIP2 APMAP RARB CELA2B SEC24B TSR2 SLC2A2 SCN3A MYOM1 MLPH COPG1 DIAPH1 CDK14 PPEF1 SH3BGR FAN1 FAH UBE4B MYB RUBCN ZNF711 KDM4A CASP8 CPSF3 ATG9B MIER2 RREB1 FLOT2 OTOA PSMC4 STAG2 EIF1AX ITPR1 HID1 PTPRA ZNF541 GRIK2 VPS33B MCF2L2 TPMT USP39

Column: mmc1.pdf-33-ACOT11; mmc4.pdf-54-ACOT11
Genes (46): STX3 SAMD8 CCT6B CARS1 DMXL2 TRIM51 NEK5 CFAP251 MCOLN2 EFCAB5 PHYH KCNH6 ACE PRKACA BRSK2 KIFAP3 GNPTAB RPUSD4 SLC38A12 CRTAM TJP3 MRPL24 ETV6 NCOR2 FUBP1 ESD RAB3GAP2 ATAD2B FOXJ2 HAUS5 MUS81 DHCR24 DNAH10 PPP4R4 TIMM44 VIT DCST1 TUBA3C FMN2 PTGS2 SEH1L MBIP RAB1B LCTL CARS2 TP53BP1

Column: mmc1.pdf-34-USP34; mmc4.pdf-55-USP34
Genes (46): ABCF2 LETM1 ADAM23 RASEF SLC13A3 BMPR1B PLK2 EXTL3 EDN1 TSGA10 HSPA12B MDN1 KIAA0319 NUP205 ZNF512B ADGRA3 CDS1 SRRT CSNK1E FAM131B TLE1 IMPG1 ADD2 MYH15 SGK1 PCSK5 ECHDC1 COL26A1 STK31 PCYT1A DCLK2 ANKRD28 MAGI1 CFAP44 PCLO OSBPL10 PHF20L1 ARPC4-TTLL3 XBP1 PRKN RELN AP3B1 PLXNA1 UBASH3A CYP3A4 RRP7A

Column: mmc1.pdf-35-LCN10; mmc4.pdf-56-LCN10
Genes (14): CDK12 NUTM1 PRKX KMT2B NLGN3 DDX3X KMT2C TERT MAP2K4 SETD2 MAP3K1 BCL2L11 BCR KIF5B

Column: mmc4.pdf-0-20_Cholangiolo-
Genes (14): KMT2C TP53 IDH1 SMARCA4 ARID1B PIK3CA SMAD4 FAT1 ARID2 BAP1 BRAF TERT CDKN2A EPHA2

Column: mmc4.pdf-11-Unnamed_4
Genes (20): IDH1 FAT1 NF1 LRP1B KMT2C BAP1 ARID1A MSH6 EPHA2 BRAF TERT ARID2 SMARCA4 SMAD4 CDKN2A PBRM1 TP53 PIK3CA ARID1B KRAS

Column: mmc4.pdf-12-TP53
Genes (19): LRP1B KRAS TERT SMARCA4 MSH6 ARID1A BRAF ARID2 SMAD4 BAP1 PBRM1 NF1 ARID1B CDKN2A EPHA2 IDH1 FAT1 KMT2C PIK3CA

Column: mmc4.pdf-20-Unnamed_14
Genes (17): ATM STK11 PBRM1 TGFBR1 TERT BRAF ARID2 SMAD4 RBM10 IDH2 ARID1A CDKN2A BAP1 FGFR2 IDH1 TP53 KRAS
